Paper: PMC12286862 (part 4 of 4)
Source: Rummagene, which extracts columns of genes from supplementary tables. Genes are given as human symbols even where the study used another organism, and not in the table's order.

Column: 41586_2025_9141_MOESM7_ESM.xlsx-HEK293TksfgvsHEK293Tegfp-gene_name
Genes (1499): PLEKHD1 SETD3 PHF23 CFAP43 CHRNE TRHDE DUSP13B TLCD4 HTRA2 STK38 TRPM5 CD300A C9orf72 HOXC12 MYCBPAP HOXC6 MEIS1 ZBTB4 MPPE1 ANXA11 CYP24A1 HOXC13 BORCS5 ATP6V1G2 HORMAD1 GPR156 ZNF678 ZBTB20 CMTR2 MYL12B NGFR MPIG6B MLC1 GPR183 RASSF2 HCAR1 RARRES2 H3C11 ATP1B2 CHRNA1 HK3 NFATC4 IRF6 ZNF185 TSLP H2BC3 BGN NEK7 DRC11L UMODL1 ITGB7 CLMP ABCC3 PSMC2 KLHDC1 TSPAN2 MCHR1 ERVH48-1 SCRG1 TNK1 AQP3 EGR3 LGI1 LPAR5 IL16 CXXC4 UNC13D SLC12A9 MYOF AXIN2 ADGRD2 SESTD1 TAPBPL DCLRE1A FBXW9 RENBP COL10A1 COQ10B DUSP18 GCNA C1QL4 ATP6V1A AMZ1 TENT5A C12orf60 CXCR4 ADAM12 JAM2 DLL1 TRAF3IP2 PCBP4 ITGA5 CABP4 MGME1 GLIS1 CYP26A1 WDR7 SLC39A2 OPALIN CD109 LRRC71 HEATR9 BCL9L RNF113A MGAM2 BAIAP2L2 MYOZ3 CCDC80 CD38 PAPLN PPP1R3A DENND2D CNR2 PGBD1 ITGAM TBX19 GPR19 ZDHHC23 RHOD RASGEF1B TTC24 TEX19 STYK1 GABBR2 GPX8 FANK1 IRF2BPL AGER FSD2 MAP1LC3C RCOR2 PAQR9 LSP1 HOXD12 C3AR1 GPR142 ARRDC4 BTN1A1 FLRT3 INO80D IFT56 MTRF1L PLEKHH3 MYO1A TAC3 HSPA6 ZBTB41 VAX1 ISL1 SERTAD2 TKTL1 MECOM RAMP2 CD4 BTN3A3 TNNI2 MORN3 PELI1 PRCD LPXN RAPGEF5 ATP1A2 GGCX TNF ZC3H12D BCL7C SPANXN5 IGDCC4 MAT2B FAM174B IL20RB ALDOB DRC8 CD200R1 HOXA7 ZFHX2 PRELP FRMD3 LRRC66 MYPN COPZ2 COL16A1 DTX3 SHC4 SERPINB6 MOK LSM1 MPZ FER1L6 SIDT2 PRSS22 SLC9B1 LRRIQ4 COLGALT2 CGAS OTUD4 IL18R1 SALL1 HMOX1 CUBN TTC9C PNCK MOBP HOXA11 NFKB1 METTL27 TRIM68 GPR179 NKX2-5 HELZ2 DDX60L MYLK4 LUZP4 SREBF1 RSPO2 CA5A PLCH2 SHANK2 INHBC TLX2 EPHA4 DOC2B SLC27A3 FASTKD1 HEATR4 LRRN4CL ANKRD44 RFX6 MYLIP SLC22A15 TAGLN PPOX PRRT2 GDF15 TSKS CHAC1 PTAFR RAB6A ESRP1 UNCX ZBTB7B ATP2A1 POPDC3 ZNF497 ENO2 HIGD2B BDH2 SIAH1 ERMARD EVPL CIROP ZFHX3 PITX1 POU3F1 RORC PTPN7 WBP1 IGSF6 CPA5 SERPINI1 APOLD1 ZNF827 NPY5R RNF135 CYP1B1 MAP3K12 SYN1 IL17RE ZBTB38 IRAG2 SCARA3 SHISA7 LGSN DISP2 PKLR TNFSF11 STYXL2 SPAG6 KCNH6 GUCY2D NYNRIN FKBP5 PCGF1 SLC39A1 RHOH MAP3K19 IL11 ZG16B CLDN7 NCF1 FOXA1 MAGIX GADD45B FAM149A DCT GOLGA8R ALPP TFPI CALCR CD80 TFPI2 SRPX SPN ASB5 ITIH2 SP6 EBF1 PITX2 ITGA1 NFYC RNF168 LOXL3 HOXB4 SLC17A9 EGFR POU2F3 ATF7 GALR2 GRHL3 ALLC S100A3 USHBP1 IKZF2 CD70 PPP1R18 SLC16A13 ZNF689 PKD2L1 PTGES RAB13 ANKLE1 TTC39B ZNF217 PRPH2 LRRC41 ADGRF3 CLIC1 NRG2 TUBA1A QRFP MINDY1 SLC25A45 GCNT1 MYRFL GABRR1 STON2 ARHGAP31 MMRN2 RSPRY1 ZNF775 VWA7 GADD45G CRABP2 SCARA5 MIER1 IL23A MXRA8 OTX2 C1orf185 FBRS BST1 HOXB3 ABCC11 SLC4A9 RGS11 CNNM1 DHRS2 ROM1 H4C9 SYT17 TSPYL2 MANSC1 DCST2 ANKRD33B WBP2NL KLKB1 KLHL14 NFIX DUSP19 ADAP2 SOX15 GATA4 SELENBP1 CPA2 MMP11 CRAMP1 GFRA3 DLX2 GOLGA6A WFIKKN2 ZNF467 MAFF TMEM117 ENO3 JUP SPMIP3 OSGIN2 TP53I3 MFHAS1 TTC9 F2RL2 MLLT11 PKD1L3 SPATA31G1 CLYBL PPIP5K2 CACNA1I GFI1 IL12RB2 ARID1A KCTD20 GSTCD COL1A2 GRHL1 CTSK ZSCAN9 PLPP7 FMN1 TF AGL PNMA6E PRUNE1 FAM20C MMP16 CRAT COMMD3 ESR2 ZNF449 CNTNAP1 KANK4 NUP210L JPH1 CATSPERE CDKN1B RAD51D MANSC4 GRIA4 RAPGEFL1 DLL4 EYS EVX2 TMT1A AMPD1 ZFP36 ANXA1 DMP1 ACTRT3 CCNJ TGFBR2 KATNA1 GATA1 IL22RA1 GJB1 BTN2A1 RWDD2B OPTC WNK4 POLR2A PDCD1 C4A ANKRD40CL NCR3 LAPTM5 MEGF11 BSCL2 ADGRG5 PLB1 FBLN7 CCNP SLC26A5 NOTCH4 PTGDR2 MATN3 DAND5 ST8SIA2 HTR6 TMEM74 ZNF750 ITGA10 GPER1 FURIN HOXB8 MYO7B SOX2 ABCG1 M1AP DLX5 ANKDD1B TBX15 MYOM3 C16orf54 MTMR11 RNF144A EDN3 ITGAL TGIF1 ZNF525 NDNF TCEA3 CAV1 ITGA11 ZKSCAN4 HOXC9 P2RX1 GRM1 NPR1 NKX3-2 SERPINE1 BRS3 OTOA AKR1A1 SLC51A C2orf78 PORCN MPP4 SLC6A9 TRANK1 ATG9B FUT4 SECTM1 FGD1 DNAI4 HSD17B1 TRAFD1 CA14 GARIN1B PPP3CC CTSO ISLR2 CCR4 NPR3 PRR13 H1-6 EPN1 PRAME ELP4 RHEBL1 CATSPERT TTC6 PLEKHG6 BAZ2B FTCD ADM MIDEAS TBX21 AGAP5 HOXA10 FKBPL ADAMTSL1 NR2E1 SRL C2orf72 GPSM3 ERVMER34-1 ZFP36L1 VPS45 ZFP14 SMYD1 GABRR2 VTCN1 SIPA1L2 CPA4 EFCAB8 CHD2 DNAH12 RDH12 CERT1 ZKSCAN3 LRRC37A3 GIPC2 NPPC TMEM41B NKAPL FOXJ1 KDELR3 ZNF831 HECTD2 PRSS33 MEST ERCC6 ZNF410 PLXNA2 NDUFC1 CYGB GCM1 SNAP91 COL2A1 ZFYVE26 OTULINL NABP1 PAPPA2 ZKSCAN8 JUNB NECTIN4 ORAI3 ITGA2 EFCAB5 PRDM15 HPD KIF21B PLCB2 ERBB3 RARG ALPK3 CELF3 CILK1 KDM4E MIXL1 ALPG CR2 CCR10 GAP43 PHF13 ADGRF4 IQCN VSTM4 DNAJB1 KBTBD11 OPN1LW RNF103 CFAP141 PRAC1 TRPM2 ELAPOR1 H2BC9 C2orf66 TMEM187 HSPA1B GOLGA8N REM2 SLC45A2 CACNA1F IL32 ANKRD18B SLC16A3 FOXF1 WDR49 TMEM74B DEGS2 TAS1R1 TRIB2 AMHR2 GGT5 TMEM41A TSHR SSC4D CDS1 LRRC7 HOXC10 SYK FILIP1L ALOX12 GPR173 CCNA1 UPK1B FAXC GPR45 C6orf132 ANPEP AK5 FOLR1 CHD9NB SEMA4A ECM1 FGD2 FOXO4 IKZF1 BMPER IL10RB ADRB1 FGF11 MCF2 FRZB MYBPC1 SLC10A3 TCEAL9 PRDM1 APCDD1L NPEPL1 MGAT3 NIPAL1 TRIM6 REV3L CD101 APH1A ATOH7 ZSCAN5C CBX2 BPIFC FRK MVP MBP PPP1R16B NMUR1 MIP SFN MUC1 SYT8 AQP7 PRSS35 GARIN5B FGF8 SACK1F RD3 CFAP95 TEK CRHR2 SLC6A13 CA4 ZNF540 TLL2 ZBTB6 IPCEF1 KCNJ4 LMOD2 SPTBN5 FGFBP3 RNASEK PRRT1 DLG2 SUSD2 VPREB3 PIK3C2B SPATA9 MGAM H2BC14 HOXD13 PRR11 TRAPPC6B TNFAIP2 EN1 IFT74 TMEM40 KCNIP2 ULBP1 HUNK MMRN1 FRMD1 KIAA2012 TM9SF2 TH CMYA5 PRR14 NR5A2 ACOX1 CLP1 SHOX2 H2BC6 MAP6 TRIM46 BICRAL C1orf53 AP3M2 TBX4 CARMIL1 ZNF581 OLFML2A ITPKB EMILIN1 DGKA ZNF654 RPGRIP1 KLF10 SLC9B2 SLC25A21 ZNF385A EFHC2 ABCA1 SCN2B MSH4 IQSEC3 MMD ID3 CTDSP2 ENPP4 ASB15 CEP85L RNF151 LIMCH1 ZNF571 SCNN1A HMMR DLG4 DOK1 KIAA0040 ZNF705A TBX2 ELP5 LBX1 IGF2 PLIN2 AOC3 TBCC VEPH1 FNDC11 C7orf33 CDKN2C ACCS CKM TBX18 ATOX1 FBXO8 POU3F3 FNDC5 ZNF41 MYOZ1 ACVR1C ID2 ANKRD12 ZNF487 NFE2L2 FAM120AOS COL20A1 BTK CYP2U1 SEC31A APBA1 HOXC8 F13B OTUD7B NAGA CD36 DNTT SUSD5 GATA3 C13orf46 BCL6 CHD9 COX20 NLRC4 ALDH8A1 ANKRD29 LRIT3 CCR7 CDC50A ADAMTS7 WAS PLEK PEAK3 HID1 PROC PEAR1 TMEM170B DNAH5 PRSS3 ADAMTS3 KRT10 MYH15 PRRX2 ABI3BP TMEM87A GLI2 NKX2-8 HSPA1L MXD1 CTSS SCAND3 TMC2 DYNLT2 CRB1 DNMT3B ENPP7 GGT6 FOXH1 TMEM51 LHX9 SLC25A34 ADPRM PEX5L RGS9 ALB PAX6 HOXD10 PPP1R14C COL3A1 CAGE1 CHD3 ITIH6 TRIM54 TTLL6 DHH CPNE5 CCDC106 PLAC9 C3orf38 TG LTA MIGA1 FAM43A LBX2 ZNF280A EXPH5 VAMP5 ATOSA ASNS FNDC7 MYBPC3 SAT2 CLVS2 HLA-DMA IFITM1 CACNA1G APOE NEB TEKT2 PCDH1 PARP9 RAB42 LRRC40 GPRC5C TRPV2 PROK2 SSC5D FAM227A DQX1 CCDC9B C5orf34 RUFY3 VLDLR FST NSUN6 GPD1 BRD4 BCL6B DSG1 BTBD8 BRINP3 GARIN1A ABCC12 KIAA0825 BIRC3 SLC35G6 ANKRD22 ITIH3 CIDEC BMF RTL9 FILIP1 REELD1 TAF12 UROC1 TMEM217 CHRNB1 TMEM169 CORO2B SLC4A3 CCDC116 EVA1A NHLH1 NLRP9 CDH24 LY6G5C EDA ZSCAN16 DRC1 GOLGA8M HOXB6 GRIN2B SKAP1 TTBK1 ZC3H8 IGIP FBXW4 CRIP2 FGD6 DCAF4L1 ATAD3C COLEC11 AMBRA1 TSPAN1 NCOA3 ART4 TBC1D10B KCTD11 AQP4 IER5L SP7 ELOVL7 FER1L5 NDRG2 ZSCAN26 CDHR4 KLF14 PRSS16 ASGR1 LNP1 PINLYP NPR2 ASPRV1 GRB7 TSHZ3 SP8 PIK3R3 BNC2 ZAN BACC1 ZNF764 RINL DLX1 ARHGEF33 NSMCE3 SOSTDC1 LCK ACTR3C COASY SESN2 PEX6 MITF FZD4 ADAMTSL4 TRARG1 SV2A ATP2B3 EGR2 LEFTY2 GOLGA8H FUT3 ASF1A ST6GALNAC6 CRYGD PLIN4 PAK6 TMEM236 KCNN4 SLC5A11 UTS2B TDRD1 ZMYND8 NLGN3 PON1 ZBTB14 ZNF143 DNAJC5G KRT28 PRSS27 SRMS DUSP4 MYL11 MAML3 CACNG8 ARL4D SCPEP1 S100P SLC38A5 CCDC17 DTX3L RUNX2 SPRY2 NEUROD2 BCL2A1 KCNJ11 CDKN1A HOXB1 ADGRA2 STN1 N4BP2L1 SERPINF2 LAG3 KRT8 MMP19 FRYL ALX1 UBA7 RGMB RHBDD3 LAX1 IGFBP6 PAG1 HEATR5A AVIL LTB NXPH3 IMPA2 PLPPR4 ZIC2 CCDC170 ERC1 CX3CR1 ZMYM3 SLC16A9 ANXA9 OPN4 HRH4 NTN5 POM121L2 HHEX MOGAT2 FHIP1A EVX1 BNIP5 IMPG2 INHBE PLEKHA6 IFITM3 CD226 CFLAR GAB3 RASA3 KCNK18 RFX3 DNAL1 NKX2-1 PRSS21 PRND FCER1G BLVRA AP1M2 HOXB13 FRMD8 NPAS3 C1S PHF21A IFITM10 CUEDC1 TSC22D2 TMEM200B TMEM145 SHISA4 PNMA3 SPEF2 AVPR2 HNF4G PHETA2 ATOSB TUBB4A MMP14 CDKN1C TNRC18 POMGNT2 BCAS1 TMEM37 QPCT PIWIL2 APOL4 MMP17 ST8SIA5 SLC25A18 E2F7 CREB3L4 ALOX15 SAXO1 ARHGEF40 EFNA1 PLXNB3 CALCOCO1 GNG5 LRRC8A S100A2 ZNF436 DGKH OSR1 ARHGEF37 ZNF398 MYLK3 CORIN LDB3 LST1 CCDC184 CBX8 RHOB TBX3 NR4A3 SLC16A11 CREG2 ZNF516 CTAGE1 ARHGAP4 TET1 TADA1 CTCFL SLC38A2 PXDNL KCNG1 SLC2A3 IL17RC CDKL4 ANO4 RASD1 TNXB PDZD7 MTCH1 SLC18B1 HEMGN PCK1 FOXD3 LEFTY1 DDAH2 PLS1 VPS33B COL9A3 ZNF823 ARHGAP28 STAT5A BTLA CDH5 IRF1 SYNGAP1 C14orf93 HDAC7 RIOX1 DYSF DHX29 LRIF1 PNMA6F BBS4 BTBD3 C2CD2 STAT2 ALX4 CNPY1 SLC16A14 TREML2 TP53INP1 PIP4P2 BEND4 HOXD11 LHFPL4 MKRN2 SPMIP4 KDM5B MRC1 MSL2 CHRM4 GANC TWF1 CBX4 HOXA1 SHC3 PLEKHS1 ANKRD34A SYT6 P2RX3 NSMAF ARMC12 SPDYA VWCE DSG4 FOXJ2 SLC6A12 ATF7IP BRSK1 SMIM10L2A FOXC1 TEC TIMP4 HOXB7 S100A4 PXT1 SERTM1 SLC61A1 ACTA1 CDKN2B HEXIM1 RFPL4B INHA KRT24 ZNF425 SMTNL2 SEMA7A CSPG4 GDF6 PNLDC1 PTPN22 LCP1 RBM27 SFRP1 B3GALT1 RPRM SNPH DAPP1 SHC1 HOXD9 SYNPO2 AJUBA NFE2 CDKN2D CILP CAVIN1 PJA2 UNC5CL LY6G6C BRF1 RNF128 ANAPC10 FES HAAO IFITM2 ZNF157 GNMT PROX2 PRDM2 SYNPO2L CDR2L LYPD6 DPEP1 HOXC11 RESF1 AOX1 CFAP46 PEG10 SLTM BAMBI PSME3IP1 LTN1 SLC35G2 SMIM43 ELAVL2 PALMD ITIH1 SERTAD1 IDI2 BTN3A1 CAPN8 ST14 SERPINB9 ALOX15B ARL9 FOXG1 ANO9 ERP27 HOXB5 PRKCQ CIART OSTM1 SMIM14 PPP1R35 PLBD1 ZNF836 GLYAT FOS DNAJC1 RHCE PLAC8L1 HMGN4 RYR3 CREB3L1 ABCC9 EEIG2 LINGO3 ADAMTS4 CARMIL2 GJB2 GIP ARHGAP20 ATG13 CPA1 CD83 NKD1 TRIM29 ZNF785 TNS4 NTS VIL1 SNCG SGK2 CRTC2 SETD1B CYBRD1 CGRRF1 YPEL4 DACT1 MGARP TRIB3 CLDN12 S1PR5 DSG3 LIMS2 DNAJB13 SH2D6 PHF24 HFE BKGD DEDD PRAMEF12 TXNL1 ACRBP PMP22 TIGD3 CACNA2D4 C1QTNF12 GNG3 NPY1R PIANP RIPPLY3 C1orf54 YBX2 BNIPL TAF13 ITGB1BP2 SKIDA1 IGFBP4 COL17A1 F3 BCHE SCUBE2 PRR33 CHRM5 S100A5 CD2 EFCAB12 USP31 NOTUM SLC2A4 TNNT3 GIMAP8 SPOCK2 INSRR NCKAP1L NIM1K KLHL15 PROZ AXL BAHCC1 TPBG PICALM RBBP6 TTC23L KDM4F CAPG DCAF10 BLNK C12orf57 WHRN ETV7 PTPN6 APOBEC2 EZHIP ENKUR DENND1B TMEM102 SLC7A7 DNAH2 TGFB1 PDGFA FGD3 ZNF608 AOC2 TSLIG2 LIN54 SNX16 CD247 CRYAB FOLR2 PKNOX2 MTRFR FAM107B BOLL SHBG NPTX1 FMO5 NR5A1 RAPSN ANKRD65 USP44 F8 PRIMA1 RASA2 FAM156A FGF22 RFTN2 USP33 SBSN CORO1A KLF11 F11 ADCY10 NTRK1 JDP2 SCG5 PLAA AHRR PMEL SLC17A5 CGN THBS2 LRMDA TLX1 MYB PTX3 ZFP92 CRISPLD1 SCN11A B4GALNT2 NANOS3 CFP NUMA1 PNMA5 SLC26A7 FIGNL1 LRRN2 CARD6 VIRMA RGS3 ZDHHC11B NUTM1 WNT7B MAP3K7CL NR2F2 ZNF219

Column: 41586_2025_9141_MOESM7_ESM.xlsx-HEK293TksvsHEK293Twt-gene_id
Genes (521): ADAMTSL1 GPR156 KCNK18 CALCR ALDH1A3 RHOH UMODL1 PCDH9 BGN SP7 FGD3 FBXO36 KCNN3 ST14 ZNF750 PTGES CCN6 WFIKKN2 FGD2 LSP1 IL12A FRMD1 NCK1 UPK1B GOLGA8M KCTD11 TREML2 PAQR9 KRT28 SESN3 ANKRD22 RASA2 RSPO2 GUCY2D CREB3L1 S1PR3 C6orf132 GRIN2B FOSL1 MMP14 SOX18 B4GALNT2 THBS1 HEY2 BCAS1 GIP TNNT3 FRY SHC4 SDC1 IRAG2 APOL4 ACTRT3 BIRC3 SYNGR3 TNS4 CALCOCO1 RIMKLA SACK1F PLS1 MECOM QPCT ALPG ZBTB7A LAX1 SERTM1 PTPN7 EFEMP2 PDE4B IGSF3 PRPH2 METRNL PLXNB3 NCKAP1L LY6G5C PTPN22 LHX9 ATP1B2 L1CAM CFAP95 LOC112694756 DEPDC7 MAB21L1 LTA ZNF217 ERP27 SCUBE2 NR6A1 PLEKHS1 C2CD2 FMO5 ZNF517 IPCEF1 UNC13D NXPH3 NOL4L CNR2 PPP1R3B ESPL1 TUFT1 HOXC12 RIOX1 BTN2A2 FYN SLC39A2 CRHR2 SLC39A1 LGI1 ZNF184 DDIT4L SERTAD2 PTPRB DUSP5 ERBB3 BPIFC ZNF831 KLF14 OPN1LW GIMAP8 STAT2 TICAM1 OMG PRELP CLDN1 BTN3A3 ALDOC NECTIN4 YPEL4 RUNX2 ARHGAP30 DSG3 KCNMB4 NPY1R PAX5 EXTL1 FILIP1L SPANXN5 IGFBP6 SEMA3C CAGE1 ADGRD2 RHCE FAM43B SERPINB1 DUSP19 HSPA2 SAXO5 NPR1 CELF3 SLC16A9 INPP5F SELENBP1 TFPI2 CCDC88B CCNA1 MYBPC1 CCDC80 LRRC39 EPOR PRSS35 CPA1 PTHLH F2RL2 PLPPR4 SYTL2 ARMH4 BTN3A2 GRAMD2A RENBP RD3 PRND TULP2 PDK4 ZNF490 RORC ANKZF1 CPA4 ZNF836 NFE2L2 AOX1 SLC27A2 DSG1 SLC6A11 EPHB3 IL22RA1 TMEM52 PRKCG TRPM6 GABRQ PAX2 OPALIN TIMP4 CRISPLD1 DUSP13B KDR KDM4E ADAMTS10 TUBA4A DLL4 CLN3 N4BP3 NFE2 RGPD8 ALOX15B TMEM38A GPR45 CTXND1 CPA5 SERPINB9 HAND2 CHRM4 GPR183 OPTC KRT10 ZMYND10 RGS9 CARMIL2 CD24 TH NFIL3 NKX2-1 ASB5 C7orf33 CPNE5 SKAP1 ZNF536 POM121L2 BTN1A1 OPN4 C1orf185 PLEK GMCL1 MAP1LC3C TRANK1 CGNL1 COL1A2 SYN1 APCDD1L EXPH5 EHD2 FOXJ1 GABRR1 CRB1 TMEM40 HMOX1 SAMD10 HEMGN BNIP5 HEATR4 NKX2-8 ZNF296 NTS ZSCAN5C APBA1 SMIM43 CHD9NB GADD45G TMEM200B SPAG6 SLC25A12 SHLD1 SV2A LGALS2 PLB1 EVX1 PARP9 DEGS2 WNT7B PHOSPHO1 CGRRF1 CDC42EP3 ISG15 CACNA1G HAPLN2 HACE1 GFRA1 ATP2B3 ISG20 BTN3A1 THSD1 AMPD3 PEAR1 ALDOB DSG4 ZNF280A STYK1 REM2 SMYD1 CDH5 PRDM16 TNS2 C2orf78 ABCC3 TOGARAM2 FRMPD1 KCNJ2 OSGIN2 IRAK4 SBK1 DNAH2 ARK2C FLRT3 VGLL2 TRIM38 GJB2 NR4A3 ATOSA RHOB LGSN VDR F11R RFPL4B ZSCAN16 FAM241A CACNA1I FAM174B PNMA6E TBX4 VWA7 C16orf86 ZNF385A FST FILIP1 FMNL1 TCEA3 NGFR FOLR1 NPPC CD19 LRRTM2 MYLK4 CD80 DENND2C ADRB1 TMEM132E PIK3AP1 RBM38 AFAP1L2 SIDT1 CXCR4 PXYLP1 CABP4 RFTN2 CD2 NR5A1 NAA80 SLC35G2 LAMP3 RGCC FRRS1L FUT2 SOSTDC1 PCDH18 PRDM1 TTLL6 KRT24 MCM9 ZNF385B H1-0 SLC7A8 GDF15 CGN PRSS16 ARRDC2 FRAT1 PALMD CPA2 JAG1 CDH1 EDN3 ABCD2 ADAP2 DUOX1 CKM SHANK1 PEG10 INHBA OLFML2A CLVS2 FLT3LG LRRIQ4 PLSCR4 MANBA FAM124A SLC2A3 CNTFR MATN3 LRRIQ1 CALCRL CC2D2B TKTL1 MNS1 ZFP36 STARD13 LBH ZNF213 NDNF NR2E1 GATA1 S1PR1 TUBB4A ZBTB20 THBS2 PRSS21 SLC6A17 KCNMB3 SLC26A4 CHRNA1 TENM4 MMP19 CYP24A1 PAX9 NPW PRR35 DMRTA2 NLRP9 PNMA3 SOX9 NPY5R ABCC9 HOXC13 ST6GALNAC5 ST8SIA2 AQP3 PDE1B CIROP CALHM5 PNMA5 MEST ITGB7 DBNDD1 SWAP70 SLC12A6 PDE7B MYOM3 ENKUR TNNI2 CCDC184 ADAMTS20 ZFP92 KIFC2 SEMA3D POU5F2 ADM AK5 PRAMEF12 ELFN1 GRIN1 SIRPA FRZB SYNE4 FOSL2 ARHGAP23 SCAND3 BCL2A1 PCYOX1 TNF FRRS1 EVPL PELI1 BLNK HFE SLC35F3 TDRD1 ZG16B RASD1 PLEKHG4B OSTM1 BCL2L14 HOXA1 RFX6 STYXL2 ZNF608 TBX21 C13orf46 COL10A1 QRFP PON1 SEPTIN4 FBLN7 CEP85L ZNF157 FOS NANOS3 GOLGA6L7 SERPINH1 DNTT LUZP4 CDHR4 CBARP SEMA6C ITGAL HAS2 DKK3 GPR19 AMHR2 LOC122455340 ABCA1 GUCY1B1 SGTB MYO7B H2BC9 CD36 GAP43 CASP7 EOMES TLX1 DLEU7 ANGPTL1 ZNF654 MXD1 DNAH5 NCF1 SNX10 KDM4F RGS4 PNMA6F CCR7 CAVIN1 FAM43A ITGA9

Column: 41586_2025_9141_MOESM7_ESM.xlsx-HEK293TksvsHEK293Twt-gene_name
Genes (520): ZNF831 VWA7 ADAMTS20 FYN OSTM1 IRAG2 GPR19 PTGES ZNF608 OPN4 TBX4 CTXND1 MMP14 NCK1 OMG NPR1 TLX1 PRDM1 INHBA CKM FAM174B MYLK4 RIMKLA MAP1LC3C CARMIL2 NR2E1 VDR H2BC9 C16orf86 SEMA6C ZBTB20 EXPH5 PRND SMIM43 CDC42EP3 MYBPC1 CALHM5 KDM4F CGNL1 MAB21L1 CCNA1 METRNL IL12A RGPD8 ADAMTS10 PRDM16 STYK1 CDHR4 BTN3A1 B4GALNT2 RGS9 HAPLN2 PAK6 TULP2 SYTL2 PLEKHS1 PPP1R3B VGLL2 ZNF280A ZNF517 DENND2C MATN3 NECTIN4 SBK1 SYN1 TMEM52 SERPINH1 POU5F2 GADD45G TTLL6 FAM124A ELFN1 RUNX2 JAG1 FAM43B NLRP9 CRHR2 ZNF296 ST8SIA2 SLC16A9 AMPD3 LSP1 ARK2C NXPH3 LGSN GRIN2B SLC35G2 ZSCAN16 PON1 TIMP4 LAX1 MCM9 SIDT1 DNAH5 S1PR1 DSG3 CHD9NB TOGARAM2 ZFP92 CCDC184 GOLGA6L7 DUSP5 LRRC39 RIOX1 AFAP1L2 ENKUR LRRIQ4 BTN2A2 KDR GOLGA8M ABCD2 ASB5 PRR35 GJB2 LRRTM2 IRAK4 GMCL1 SLC2A3 NFIL3 PNMA6E CCR7 PAX5 ST6GALNAC5 KRT24 OPTC CALCR H1-0 POM121L2 EHD2 RFX6 MXD1 GATA1 HACE1 PCDH18 FRMPD1 DSG4 LAMP3 KLF14 PTPN22 HAS2 CPNE5 GUCY1B1 SNX10 CBARP MYOM3 TREML2 CNR2 KCNMB3 CGN RFTN2 C13orf46 PRSS35 ALOX15B PRAMEF12 ZFP36 HOXC13 SV2A COL10A1 CHRNA1 SCAND3 EDN3 MYO7B ZNF184 BGN CYP24A1 SMYD1 HAND2 GAP43 LUZP4 EPOR SGTB RASA2 CRB1 FOLR1 SLC12A6 OPALIN FAM43A SEMA3C ZNF213 NFE2 CGRRF1 SDC1 TMEM38A TRPM6 EPHB3 NCKAP1L WNT7B IGSF3 SLC27A2 ISG20 OPN1LW DLL4 DUSP13B NAA80 EOMES CALCRL CIROP ERBB3 THBS1 ZMYND10 SIRPA SHANK1 KRT10 SELENBP1 ZNF750 APOL4 SHC4 STARD13 F2RL2 NDNF CHRM4 PRELP SLC26A4 PARP9 FLRT3 SLC39A1 ZNF490 DKK3 PEAR1 RSPO2 TDRD1 SLC6A11 NKX2-8 PAX2 S1PR3 OLFML2A SHLD1 TMEM200B TMEM132E FMO5 TCEA3 MNS1 SOX18 ZNF385A CELF3 ADAMTSL1 TKTL1 HSPA2 HMOX1 DNAH2 DDIT4L SERPINB1 TRANK1 NR6A1 GPR183 PIK3AP1 PRPH2 BIRC3 ZNF536 NFE2L2 ARHGAP23 FOSL2 RBM38 PLSCR4 FRMD1 GRAMD2A ISG15 CD80 NGFR SLC39A2 ZNF654 LGALS2 CPA5 ZNF836 PDE4B FUT2 ALDOC ATOSA QPCT TUFT1 TENM4 LBH FRY CPA2 CDH5 PEG10 C2orf78 INPP5F RGS4 PDE1B SKAP1 ZNF217 EVPL RD3 NTS N4BP3 SEPTIN4 PTPRB GDF15 CD24 SOX9 STYXL2 CCDC80 QRFP CLDN1 HOXA1 FRRS1 BTN3A3 C2CD2 PNMA5 CCN6 L1CAM PRKCG BCL2L14 UPK1B EFEMP2 BCL2A1 PLEKHG4B RGCC TNF FGD2 TNS4 KIFC2 HOXC12 ADAP2 PELI1 C1orf185 AQP3 KDM4E LTA LRRIQ1 NR5A1 SEMA3D HEY2 BCAS1 DMRTA2 TUBA4A ESPL1 FOSL1 CXCR4 FOXJ1 ITGB7 UMODL1 GABRQ DLEU7 NANOS3 ZSCAN5C PALMD ITGAL NCF1 BLNK SLC6A17 ST14 ZNF385B LHX9 ANKZF1 PRSS16 CD36 APCDD1L AOX1 SP7 ATP1B2 CLN3 ALPG CNTFR ABCC9 PNMA6F ALDOB DSG1 EXTL1 PLB1 CABP4 NPY5R DUSP19 ALDH1A3 FBLN7 FMNL1 TBX21 RASD1 PTPN7 SYNE4 ABCA1 PLEK FILIP1L AMHR2 NPW PDE7B FRRS1L GPR45 PCDH9 PHOSPHO1 PLPPR4 ADGRD2 BTN3A2 CPA1 SLC7A8 NPY1R SACK1F TH ARRDC2 WFIKKN2 NOL4L CALCOCO1 ERP27 HFE IPCEF1 EVX1 APBA1 TNS2 SERPINB9 SYNGR3 MEST PLS1 CASP7 HEATR4 NPPC CD2 KCNMB4 FILIP1 RHOB TFPI2 SESN3 IL22RA1 FGD3 RFPL4B FST BTN1A1 RHCE YPEL4 CCDC88B ANKRD22 KRT28 GUCY2D CACNA1G LGI1 ADRB1 DEPDC7 SOSTDC1 UNC13D ABCC3 C6orf132 AK5 ADM TNNI2 MMP19 FRAT1 PXYLP1 CAVIN1 SPAG6 TMEM40 CLVS2 ITGA9 LY6G5C KCNN3 KCNK18 RHOH RENBP SERTM1 PAQR9 GRIN1 TNNT3 COL1A2 THBS2 SERTAD2 ZG16B KCNJ2 ATP2B3 PNMA3 MANBA REM2 MECOM TUBB4A ZBTB7A PTHLH THSD1 PDK4 GPR156 ACTRT3 BNIP5 BPIFC CC2D2B CFAP95 CDH1 FRZB CPA4 DEGS2 CRISPLD1 FOS NR4A3 TRIM38 FAM241A SAMD10 SLC35F3 FLT3LG CEP85L ZNF157 CREB3L1 F11R CAGE1 GIP ARHGAP30 SAXO5 ARMH4 RORC PLXNB3 PAX9 SWAP70 STAT2 GIMAP8 OSGIN2 ANGPTL1 IGFBP6 HEMGN GFRA1 TICAM1 CACNA1I SLC25A12 PRSS21 KCTD11 DBNDD1 NKX2-1 FBXO36 GABRR1 DUOX1 C7orf33 SCUBE2 DNTT PCYOX1 SPANXN5 CD19

Column: 41586_2025_9141_MOESM7_ESM.xlsx-HEK293TksfgvsHEK293Twt-gene_id; 41586_2025_9141_MOESM7_ESM.xlsx-HEK293TksfgvsHEK293Twt-gene_name
Genes (41): SERTM1 CELF5 C1orf185 CALHM5 ZNF554 PRDM1 SYTL2 DSG4 KCNJ2 CLDN1 MYBPC1 C2orf78 RGCC RGS4 CTXND1 CALCRL KDM4E FUT2 VGLL2 LAMA2 TULP2 CALCR BIRC3 ADM TBX21 PARP9 ZNF831 DSG1 PTPRB THBS1 CD36 PDK4 PTPN22 COL10A1 LGSN KDR NTS CHRNA1 TFPI2 CCNA1 PHF11

Column: 41586_2025_9141_MOESM7_ESM.xlsx-HEK293TksfgvsHEK293Tks-gene_id
Genes (244): TBX21 ATP1B2 FOLR1 PTPRB GADD45G TNNI2 SERPINB1 ZNF280A GOLGA8M SCAND3 OPN1LW ENPP7 CCNA1 PLEKHS1 HOXC13 CHRM4 CD2 CELF3 OSTM1 PEG10 BTN2A2 TRANK1 MYOM3 PPP1R3B IFI27 CGNL1 TMEM40 RENBP PDK4 SPANXN5 ZNF184 GAP43 PNMA5 CACNA1G SV2A H2BC9 ALPG UMODL1 ALOX15B BTN3A2 MYLK4 KRT24 KRT28 KCNMB4 PRAMEF12 METRNL COL10A1 S100A3 MATN3 CCR7 OLFML2A PON1 ARHGAP23 FIBCD1 CAVIN1 ABCA1 TFPI2 APCDD1L TMEM200B EXPH5 ZNF831 FOXL1 SYT8 PAX9 DISP2 LOC122455340 NFE2 BRD4 APBA1 NPY1R KCNK18 FOS PLB1 ANKRD22 CPA1 STYXL2 CRISPLD1 CDKN1C CPA2 CXCR4 TH RGS9 CD36 PXYLP1 CCDC184 ZSCAN5C CALCOCO1 DNTT ZNF185 FST TTLL6 COL1A2 AQP3 CDHR4 PLEKHG4B BGN YPEL4 HEMGN GJB2 CDH5 SELENBP1 NKX2-8 PNMA6F CASP7 GIMAP8 KRT10 ST8SIA2 PHOSPHO1 ZNF750 AMHR2 NR2E1 ZNF217 MYBPC1 WNT7B GATA1 LSP1 B4GALNT2 RFPL4B EDN3 SLC39A1 PCK1 NTS APOL4 C7orf33 NKX2-1 GABRR1 BTN1A1 GPR142 STAT2 ZNF385A KCNJ2 MMP19 ATP2B3 RASA3 OPTC CARMIL2 PRELP ZNF487 SLC4A3 SLC17A5 GABRQ PLA2G4C RASA2 PRPH2 HAND2 CCDC80 LHX9 PRR33 MOGAT2 ZNF157 PNMA3 CHRNA1 MMP14 ITGAL PCYOX1 IMPA2 THBS2 CREB3L1 REM2 TNS4 RHOB CPA4 FGD2 C6orf132 NCF1 CPA5 BCAS1 TBX4 CFAP95 ENKUR ADGRD2 KLF14 IGFBP6 PTGES PLXNB3 TKTL1 IFITM10 SPOCK2 POM121L2 MXD1 CDH1 AFAP1L2 IER5L FAM43A CA4 STYK1 HOXC12 BCL2A1 BTN3A3 CGN PNMA6E SLC35F3 S100A4 DUSP13B WFIKKN2 NR4A3 DNAH5 ADRB1 FMNL1 GIP SOX9 SESN3 IGSF3 SEPTIN4 FGD3 VDR NPR1 PRND SYN1 TIMP4 KDM4E ZG16B ZFP92 NXPH3 SP7 GPR45 CALCR C2CD2 TUBA4A DNAH2 NPPC NCKAP1L PRR35 SPAG6 MEST GUCY2D TF DNALI1 NR5A1 EVX1 NECTIN4 CYP24A1 GRIN2B SERPINB9 TNNT3 CD24 BTN3A1 PRSS16 PAQR9 SLC39A2 FZD2 C13orf46 HFE SLC2A3

Column: 41586_2025_9141_MOESM7_ESM.xlsx-HEK293TksfgvsHEK293Tks-gene_name
Genes (244): PXYLP1 CACNA1G SYN1 CDHR4 COL1A2 KDM4E FGD2 SLC39A2 CHRM4 ZNF184 STAT2 DNTT FGD3 GRIN2B PRPH2 CD24 SOX9 REM2 SERPINB9 GOLGA8M SLC2A3 TBX21 GJB2 MXD1 PLA2G4C GABRQ ZNF750 TRANK1 PPP1R3B CELF3 PLB1 S100A3 ADGRD2 CPA5 CPA2 BTN3A2 MOGAT2 HOXC13 FAM43A GPR142 RGS9 PCYOX1 C6orf132 MMP19 SYT8 CRISPLD1 PLXNB3 TBX4 BRD4 PNMA6E SCAND3 STYK1 SPAG6 PNMA5 RFPL4B ADRB1 CREB3L1 BTN1A1 GAP43 NR5A1 PAK6 TUBA4A APOL4 TFPI2 NPY1R NXPH3 CCDC80 CGN SV2A COL10A1 KCNJ2 NR2E1 ITGAL OPTC BCL2A1 ST8SIA2 FOLR1 ZNF487 DISP2 CARMIL2 KCNMB4 DNALI1 CASP7 FMNL1 MMP14 IER5L NCF1 CXCR4 TMEM40 YPEL4 KCNK18 SLC4A3 MEST PAX9 ZNF385A PTGES SELENBP1 PNMA6F C2CD2 OPN1LW UMODL1 SEPTIN4 GATA1 TNNT3 SLC39A1 ANKRD22 FOS GIP SLC17A5 CDKN1C CDH1 NPR1 ENPP7 PNMA3 THBS2 KLF14 WNT7B CDH5 EXPH5 MYBPC1 GUCY2D CAVIN1 IFITM10 SP7 MATN3 TMEM200B KRT24 BTN3A1 TH ATP2B3 IMPA2 PDK4 ALOX15B ZNF831 EVX1 PON1 APBA1 GIMAP8 FZD2 CALCR ZNF280A BCAS1 SERPINB1 VDR NKX2-1 SPOCK2 CCDC184 PRR33 PHOSPHO1 ATP1B2 FOXL1 C13orf46 GPR45 MYOM3 CCR7 RASA2 STYXL2 ENKUR CFAP95 S100A4 PLEKHS1 SPANXN5 CD36 NTS PRELP MYLK4 HEMGN ZNF217 FIBCD1 ARHGAP23 IGFBP6 ZSCAN5C PRR35 CHRNA1 OSTM1 KRT28 AFAP1L2 CALCOCO1 SESN3 HAND2 TF PRSS16 ZFP92 NCKAP1L CA4 B4GALNT2 TTLL6 EDN3 PRND IFI27 CCNA1 METRNL DNAH2 LSP1 RHOB PTPRB NECTIN4 APCDD1L NPPC IGSF3 PLEKHG4B GABRR1 ZNF185 NKX2-8 SLC35F3 CGNL1 H2BC9 NFE2 PCK1 PAQR9 LHX9 BGN KRT10 OLFML2A ZNF157 RASA3 RENBP TKTL1 DNAH5 AMHR2 HFE TNS4 TIMP4 GADD45G BTN3A3 NR4A3 C7orf33 DUSP13B PRAMEF12 AQP3 TNNI2 CPA4 CYP24A1 CD2 PEG10 BTN2A2 POM121L2 ABCA1 HOXC12 CPA1 ALPG FST ZG16B WFIKKN2
